Gene lists read by software from the paper's tables and supplementary files (Rummagene). Names were converted to human gene symbols, whatever the organism studied; row order is not kept.

Genes (12): CCR10 CCR3 CCR4 CCR7 CD2 CD27 CD28 CTLA4 CXCR3 HAVCR2 KLRK1 NCAM1
Column: jitc-13-1-s001.pdf-1-OX40

Genes (20): CCL2 CCL20 CCL23 CCL5 CXCL10 CXCL9 IL10 IL13 IL15 IL17F IL18 IL2 IL22 IL3 IL4 IL5 IL6 IL9 TNF TNFSF13B
Column: jitc-13-1-s001.pdf-7-Unnamed_0

Genes (21): CCL2 CCL20 CCL23 CCL5 CXCL10 CXCL9 IL10 IL13 IL15 IL17A IL17F IL18 IL2 IL22 IL3 IL4 IL5 IL6 IL9 TNF TNFSF13B
Column: jitc-13-1-s001.pdf-8-Unnamed_0; jitc-13-1-s001.pdf-9-Unnamed_0

Paper: PMC11748946
